Paper: PMC10266766
Source: Rummagene, which extracts columns of genes from supplementary tables. Genes are given as human symbols even where the study used another organism, and not in the table's order.

Column: elife-82593.pdf-0-Protein_name
Genes (12): GCK MEN1 SOD1 ADSL TTR F8 TPMT NUDT15 RPE65 ELANE PTEN ELOB

Column: elife-82593.pdf-11-Unnamed_0; elife-82593.nxml--Protein
Caption: correlation between values predicted from a crystal structure and an AlphaFold 2 structure (ρ¯=0.94) (**Table 3**)  Comparing RaSP predictions from crystal and AlphaFold 2 (AF2) structures.Pearson correlation coefficients (ρ) between RaSP Δ⁢Δ⁢G predictions using either two different crystal structures or a crystal structure and an AlphaFold 2 structure for six test proteins: PRMT5 (X1: 6V0P_A, X2: 4GQB_A), PKM (X1: 6B6U_A, X2: 6NU5_A), FTH1 (X1: 4Y08_A, X2: 4OYN_A), FTL (X1: 5LG8_A, X2: 2FFX_J), PSMA2 (X1: 5LE5_A, X2: 5LE5_O) and GNB1 (X1: 6CRK_B, X2: 5UKL_B). We also divided the analysis into residues with high (pLDDT ≥ 0.9) and medium-low (pLDDT <0.9) pLDDT scores from AlphaFold 2X1-X2PRMT5PKMFTH1FTLPSMA2GNB1
Genes (6): PSMA2 GNB1 FTL FTH1 PRMT5 PKM

Column: elife-82593.nxml--Data_set
Genes (10): ELOB TPMT GCK TTR ELANE PTEN ADSL F8 SOD1 RPE65
